Paper: PMC11798778
Gene lists read by software from the paper's tables and supplementary files (Rummagene). Names were converted to human gene symbols, whatever the organism studied; row order is not kept.

Column: fonc-15-1495617.nxml-Table_1-Target_gene
Genes (7): ACSF2, ALOX5, CYGB, GLS2, KLF2, LIFR, MIB2
